Gene lists read by software from the paper's tables and supplementary files (Rummagene). Names were converted to human gene symbols, whatever the organism studied; row order is not kept.

Genes (2371): IGF2BP1, MRPS14, ZNF445, CEP250, MRTO4, CETN3, HK3, PLS3, EEF1B2, MAP4, ACTBL2, RBFOX2, NOL10, SMARCD1, PLCG2, KIAA1217, PSME2, KIF23, NSMCE3, ZNF483, PSMD11, WASHC4, RPF1, RIOX1, TAF2, CASZ1, LCP1, XRCC1, SRP9, E4F1, LSM8, ERLIN2, ANXA3, IDH1, MYO5A, ZCCHC8, ATP1A1, SRSF10, UTP3, RPL7A, SF3A3, TAF6, ATP2A2, PPIH, RPL14, TPM4, PHAX, NOC4L, NIP7, KMT2B, CKM, MYH2, BAZ1B, CAPZA2, MTBP, PSMB5, CLK1, SBSN, ATP6V1A, TFB1M, SMARCE1, H2AC6, TFAM, CIZ1, MRPS9, GPATCH3, MED16, CTSV, LENG1, SQSTM1, KHSRP, TOP3B, MED27, RPL15, SUPT5H, ASH2L, ENO3, POLD1, VPS8, CREG2, URB2, SF3B6, RPS16, NPEPPS, IPO7, ASH1L, HNRNPA1, MCM5, POGZ, ACTN1, XPO5, BRD4, TBL3, PPIL3, LHX9, TNFAIP2, ZNF646, HSPA1L, GID8, FIGNL1, PDCD11, RACK1, BCCIP, BTBD2, GTF2H4, DDX54, KRT78, SERPINH1, THAP11, HSP90B1, RECQL, TTC14, EXOSC2, NCAPD2, GATAD2B, RFC2, PKP4, RPP14, MYBBP1A, TNNI1, NOL7, PRPH, APRT, SYNE3, EMSY, NBR1, AAAS, EXOSC9, CEP164, KPNA1, ACTR2, HRG, MSH2, ANGPT1, TAF1A, SENP3, PSME1, ZNF800, KIF5A, ARHGEF1, AP1B1, RHOT2, BCAS2, SCRN1, GNL3, ZCCHC3, CHD1, C1orf226, HMGCR, G3BP1, SUZ12, RBM42, RPL27, RPL10L, KMT5B, VPS35, SRCIN1, PPP1R12A, ZNF320, DHX8, MAP1B, MRI1, PPP2CA, RRP36, RPS19, RBMS2, ASF1A, LSM4, RBM7, MAT2A, PAICS, GAR1, CUL1, MRPS7, HNRNPCL2, PPM1G, GOLPH3, GDF15, RCC1, GAP43, EDC4, LDHA, EXOSC1, ZNF609, ETFA, SRSF9, TAX1BP1, CCDC137, MBD2, GPI, MAP4K3, RPA1, SFSWAP, IGF2BP2, AZGP1, BLMH, MPRIP, COLGALT1, TRIOBP, RPL26, SP100, CALD1, RBM15B, KNSTRN, POLR2C, NOL8, TPR, TMA16, SAP130, PHB1, RPSA, TBL2, BAG6, NCAPD3, CPSF6, ARFGAP2, CTSB, INTS11, LCA5L, LSM12, RBBP4, MED6, CDC37, RFXAP, REXO4, EXOSC10, RPL12, SRPK2, ATP5MF, RBM25, S100A10, GTPBP4, ZNF768, LTA4H, IMPDH1, ARID2, PKP3, FUBP1, DDX39B, EDC3, HNRNPD, YARS2, APOA1, ABCE1, CLTC, TGS1, RPL19, ZBTB11, BLNK, RTCB, RPL28, PRPF40A, SKIC8, H1-10, RUVBL2, USP10, SIN3B, RAP1A, CBX5, NUCLEOLIN, MCM2, HAUS1, HSPB8, NOC2L, HSP90AA1, AFG2B, DHX36, SPECC1L, NOL12, ZNF121, HCFC2, BLM, AFAP1, TRIP12, ADRM1, TUBB2A, DNTTIP2, CEP170, TERF2IP, PLEKHA5, FBXO11, RSF1, SNRNP35, S100A14, SRBD1, TFAP2C, MX2, TRIP13, ZNF362, RBL2, RBM8A, GTF3C5, DHX40, PPP4R3B, SRPRA, TFAP2A, KPNA4, MASTL, H2AZ2, TXNL1, BABAM1, PDZD7, AHSA1, RBM22, VAPB, IGHMBP2, MRE11, KIF5B, GRWD1, VDAC1, CEP128, CBX8, SERBP1, DLG1, MORF4L1, RNMT, PABPC4, USP47, PRDM15, SMN1, LUC7L2, MOV10, AATF, ACTR5, DMAP1, PRPF19, ZCRB1, PCYOX1, PGAM1, SMARCD3, MAGEB2, RASSF8, ZNF335, MRPS25, PLEKHG4, CCDC157, COPB1, MYH7, PRPF8, EMG1, KRT13, SMU1, PPHLN1, RHOC, NCOR2, GLUL, PSIP1, FAM111A, KIN, LGALS8, CCNB1, CTCF, SRP72, KDM2A, GAS1, ERCC2, STEEP1, PFKP, FLNA, SPICE1, C14orf93, CSK, YJU2B, MYL6, DRG1, BUD23, PRRC2A, JMJD6, RBPJ, OXSR1, STAU2, SNX3, PATZ1, RUVBL1, TOPORS, SRSF5, TOMM20, YTHDC1, MRPS17, CBR1, PTPN21, ITGB4, CKB, GSTP1, FMR1, SERPINB5, EXOSC8, MED13L, YBX1, TRIR, TPM3, PLCD3, EEF1G, CEP170B, PREP, ID1, SLTM, HSPA4, KMT2A, CCDC59, PNPLA6, TRIM26, ATP5MK, MAFF, HNRNPR, RLIM, CHMP4B, ITPA, MYOM3, SFN, TAF5, IDH3A, STAG1, MED21, ZBTB41, CT45A5, RPL18, CDC40, IMP4, DDX5, ENO1, CHMP5, SNRNP70, KIF2A, FMNL3, THRAP3, ALDOC, SRRM1, SNAP23, RPIA, SAFB, ARHGEF2, TFRC, PHRF1, SEC23IP, ESS2, BSDC1, E2F4, XPO1, POLR2D, AP1M1, PARN, ATR, DNAJC17, SNRPA, ECPAS, GATAD1, EBNA1BP2, TIMM50, PSMA1, SNRPD2, YBX3, BUB3, ZNF48, SRSF12, PIP4K2A, TPM1, SP2, EIF4G1, TOE1, PSMB2, ANXA5, ZNF281, LRRFIP2, ANXA8L1, PSMC3, CORO7, SF3B4, DAXX, RPL5, LOC102724594, ZFX, IPO9, TBL1XR1, TTC6, SLFN11, NSD2, RPN1, SERPINB7, RAB7A, PICALM, WWC3, ZNF638, DNAJA3, TAF9B, HNRNPH1, PABPC1L2A, KIF3A, LIN7C, MUCL1, CCDC112, SPAG5, CUL3, RPL10, CPA4, NUP205, SNRPD1, AP2A2, DDX23, HSD17B4, SF3B2, TUBG1, LYZ, LIMA1, ACTA2, KANK2, RPS4X, MIB1, CLK2, NFIA, FLOT2, RAVER1, CCDC62, PRDM2, HERC2, DHX33, RBM28, EEF2, SNRPF, SPRR3, RPS17, XAB2, EXOC2, FRG1, CDSN, ZNF384, NSMCE2, SNTB2, CKAP5, NKAPD1, RNF213, METTL3, GLYR1, DAPP1, ALDH1A3, HDAC1, DDX49, NUP93, RAD52, MORF4L2, NUP188, WDR33, STOML2, ZNF100, MISP, POLRMT, PMVK, SPART, EME1, ZNF845, GFPT1, NOLC1, AACS, DROSHA, SIN3A, NAMPT, SNX33, REPIN1, CDC5L, APOA2, CDK6, ERCC3, DDX6, FTH1, TRRAP, LUC7L, TALDO1, ARPC2, IPO5, P4HB, PRPF4, GGCT, ERAL1, NAT10, SLC25A13, POLR2B, PHB2, NES, ATXN2L, IDE, KAT6A, RPS25, INTS6, PRKAR2A, CKAP4, INTS1, PNO1, KPNA6, POF1B, KEAP1, SRSF6, HARS1, ZFP64, ZNF148, FIP1L1, POLR2A, APOBEC3B, RPL36AL, WDR74, PAF1, IPO4, ZC3H11A, STAT1, POLR1C, RAB5A, LAMP2, LONP1, RPL8, NUDT21, NXF1, ARAF, UBAP1, HLA-DRB1, AHCYL2, NAPSA, TRIM39, TPI1, SAR1A, CKMT1A, PDIA6, RPS12, AURKB, LMO7, C3, INA, SULT2B1, UTP23, PRSS3, MED25, PSME3IP1, PSMA7, HASPIN, AFG2A, PPP1R13B, CHMP2A, SMC1A, TSPYL1, MEAF6, GRN, TRIM32, SF3A1, CNBD2, GSTK1, RPS15A, PRDX4, LTV1, MRPL54, CENPV, EXOSC7, MED26, HMMR, RBM39, MRGBP, EIF2S1, CCDC9, EZH2, PPIL1, TIMP3, SLC25A22, RPS10, MARF1, GNAI3, SUPT16H, VPS72, MACROH2A1, RO60, SP1, CCNK, RMP64, KPNA5, RRBP1, MYH6, PAWR, FBL, EPAS1, WT1, FAM91A1, EP400, CLEC3B, CDK9, CNP, PWP1, KIF20B, RFC5, RPS23, HNRNPK, LUZP1, MED8, TLR8, CFL1, NUFIP2, PAIP1, CDC42, ZFAT, STAT3, DARS1, PAFAH1B3, CHD3, CSNK1D, HLTF, PINX1, SCAF11, SRPK1, TUBAL3, HCFC1, GTF3C4, SEC61A1, CNN3, SNAP91, ZNF770, PRDX5, G3BP2, XRCC6, MED1, BAZ1A, PARP1, LDHB, FLNB, UBN2, RPS14, ERBIN, WDR83, PSMD14, RPLP2, RPL21, MDH1, ODF2, SMC5, INCENP, AHCTF1, ANPEP, DSTN, PLEKHA4, SNRPD3, ITPR3, IQGAP3, RBBP7, IGF2BP3, MBD3, RBMX2, NCAPG2, PPRC1, CACTIN, PRKAR1A, PPIG, QSOX2, RAI14, POM121C, DYNC1H1, CPSF2, IARS1, BAZ2A, GPANK1, MYL2, MPHOSPH10, NKRF, SNRNP48, NKAP, DDX20, EPRS1, RPS7, HNRNPDL, IMP3, GLI3, RBM27, HNRNPL, ALDH18A1, DYNLL1, ATP5F1B, WIZ, NOP58, GNAS, MSN, KPNA2, SCNN1B, NPM1, TFPT, ZSCAN25, VIRMA, RRP1, MRPS28, DEK, CCT4, EPHA2, TAF3, WBP4, AVL9, NUP98, HNRNPA2B1, CTBP2, PSMD12, GTF2I, RPS24, LIN7B, MYO1B, FASN, UTP4, RBBP5, TAF1, TOP2B, N4BP2L2, GALK1, SMARCB1, RPL31, CAAP1, APOD, BNC2, GTF2H1, ABITRAM, CSTF2, OBSL1, RPS18, ABCF2, RAPH1, PHC2, CHD2, DHX37, TMEM132D, CCDC12, CTPS1, RBM12B, NFKBIL1, ZBTB24, FRA10AC1, LIG3, SRP68, DDX3Y, TUBA1C, AK6, TAF15, CANX, PDLIM7, NUP35, RRS1, ATP6V1B2, WDR82, CA2, ABT1, NVL, ZSWIM8, BTK, WDR26, RAD23B, CP, AP2B1, PIP4K2C, GNG12, TAF1D, CLASRP, EFHD2, HSPA2, CAPG, STRAP, PCNA, ANP32E, CDK12, EIF3E, ANKRD11, HUWE1, AAR2, NOL11, ZNF668, ARMC8, BPIFB1, SRSF11, THOC5, DDX1, UACA, FAM76B, POLD3, H1-2, LRRC59, PSMC5, ZNHIT6, COPB2, SLC1A5, MYH13, DNAH17, PRCC, RHEB, CSDE1, STARD9, MSH6, CHD7, SPTY2D1, SEC23A, HMGN5, ZNF574, ATXN2, RPL7, SVIL, NOP16, SRSF8, SMARCA4, PCBP1, KAT5, ACAA1, TFAP4, NACA, RPS27, RPL3, ANKRA2, TRERF1, RPS13, TREX2, CSNK1E, AFF4, ACTR3, SDCBP, ELP1, RAD21, LRRC47, APOBEC3G, SMC4, H3C15, RBBP6, CRABP2, CSNK2A1, RSBN1L, MYO1C, NUDC, SF3A2, YWHAG, MED12, PTCD3, PRPF6, PPP4R3A, WDR5, GPT, KPNB1, RAD18, EEA1, MCM10, DHX9, AMOTL1, APTX, SNW1, SND1, PRRC2C, PDCD5, BZW1, RAI1, NOP2, AKAP17A, BTAF1, TRIM25, INTS12, UPF3B, GLRX3, KARS1, RNPEP, MVP, TRPV2, NT5E, ISY1, MED14, PHGDH, CAMK2D, RNPC3, CWC27, SETD2, MRPL49, ZNF326, EEF1A1, RIF1, RPL10A, PPP1CC, MED19, PYGB, BRMS1, ADAR, TTF1, NDUFA9, RFC3, ATAD2, CCDC171, DAP3, CAPN1, ACSL3, ANAPC7, MED23, SMARCA5, HNRNPF, PSMD3, FLOT1, LZTS2, ABCF1, MYL12A, HEATR1, CAND1, PSMB1, SRSF3, MAGEC2, SLC3A2, ARAP1, EIF5B, CMYA5, YWHAH, SAMD1, ELAC2, TAF1C, SSBP1, MATR3, SYF2, PUM3, HSD17B10, ZFR, RAB11B, ZNF141, EFHD1, RIN1, DNAJB11, LAMA2, RPS3A, GPATCH11, MIGA1, ZNF462, RANGAP1, POLR1F, CDC23, ANKEF1, CEP57, UCHL5, CWC15, MAGEB16, DCAF7, PRSS2, ATP5F1A, PRKCI, PRDM10, SCRIB, PURB, CACYBP, EIF3F, HP1BP3, CPSF3, NUP155, PPP1CA, ZCCHC9, BAG3, ATP5F1C, SLC25A3, PHF5A, TUBGCP3, HNRNPH2, COIL, ERO1A, SRPRB, BCORL1, FSAF1, BZW2, TRAP1, RPS6, LARP1B, ZCCHC10, PHF8, MGST2, SIPA1L3, CCDC106, EIF4A1, CSRP1, RPS15, RBM5, KIF2B, RAB5C, UPF1, FAU, ZMAT2, SUGP2, MYH14, CAVIN3, CEP152, ELOA, CTAG1A, RCN2, ZNF346, MCM6, SSR1, TOLLIP, MAP1LC3B2, CDK5RAP2, CMAS, DNAJB6, DCAF13, RFX7, SYNCRIP, NSMCE4A, DIDO1, SYNPO, RNASE7, H1-5, TSLIG3A, KIF22, RPL37A, ALYREF, RPS3, TIMMDC1, MYH3, NDUFA11, EIF4H, CAPRIN1, ATAD3B, DDX46, ANXA4, EIF2AK2, RAD50, TEFM, ESYT2, ABCB1, SLC2A1, H1-4, H2AX, ARL1, ASF1B, TNPO1, NIFK, NAA40, SPANXB1, RPL35, YWHAB, CPNE3, GNL3L, THOC7, RBPJL, GAPDH, GCFC2, ANXA1, SMARCA2, FUS, EEF1D, SNRPE, YME1L1, KCMF1, FNBP4, PIP, NOP14, CRAMP1, PCMT1, GEMIN4, PARP4, HACD3, YLPM1, TDRD3, SSRP1, DYRK1A, LSM2, HNRNPM, ASNS, LIMCH1, ARL6IP4, ATAD3A, PSMB3, FANCI, SARM1, PPIB, RAB10, ECT2, ATOX1, NOC3L, PSMD2, HSPA14, CENPB, LLPH, SMARCA1, DDX17, RPS5, H2BC9, EXOC4, CAP1, MRPL41, SKP1, CKAP2L, NEK7, PPIL4, PPP2R2A, FARP1, SAFB2, PSME3, MAGED2, BPIFA1, GLE1, MYH9, SLC25A4, JUN, ZBTB38, CAPZA1, CCT7, NOP10, CLK3, SF3B3, PARD3, PARK7, RPL35A, EXOSC5, FBXO28, ZMYM1, TSR1, RCOR1, LARP1, TPX2, TJP1, TASOR, EXOSC3, GET4, MYO18A, CAPRIN2, CHD4, ZNF512B, CHD5, UBR5, PSMC4, UQCRC2, PDCD7, KIAA1671, HJURP, BUD13, ANXA11, LEO1, USP7, SET, GNAI2, IZUMO2, PRPF31, SPATS2L, MYO6, TUBA1B, EXOSC4, MYO9B, TRIM27, CCNT1, RPL11, RPP38, RAE1, WDR36, SPTBN2, LMNB1, GPATCH4, RAB1A, RNPS1, MSL1, QPCTL, SPECC1, XIAP, LMNB2, RPP30, GDI2, TUBD1, KPNA3, PHLDB2, USP42, HSPA9, RARS1, HDAC3, DTX3L, DNAJA1, NCOA4, LARP4B, HAL, DOT1L, ZGPAT, APOBEC3C, TXN, ANLN, MOGS, SENP1, SPOUT1, RAB13, TAF4B, NKTR, PBK, PSMB6, PLEC, NOM1, GFAP, TUBB2B, DNMT1, OGT, STOM, LACTB, XAGE1A, PCDHGA12, UTP15, GDPD3, U2SURP, RPS20, COPA, ACOT9, SSR3, DNAJC13, GTF3C3, CHAMP1, BAG5, TAF9, SLC25A5, PELP1, EFTUD2, RACGAP1, RPS6KA2, DDOST, LARP7, TAF6L, NDUFB4, PSMC2, RPS27L, AHCY, TACC2, GNL2, MYH10, ZNHIT3, ALDH3A2, TCP1, BBX, PRPS2, SLC35A1, ZNF24, SUDS3, EED, MKI67, SYCP1, DCTN1, KTN1, GART, SLAIN2, RBMXL1, CAPNS1, UMPS, ALDOA, MYH4, ZNF777, CENPF, RPL22L1, THAP4, AHR, APOC3, NOSIP, DPF2, PSMC6, RAN, MLLT1, RBM34, CDKN2AIP, CMTR1, HYOU1, DDX24, GLI4, AIFM1, TUBB, VARS1, NOP53, HNRNPUL2, SPAG17, GPATCH8, NUP85, C4A, ALOX12B, RIOX2, PLRG1, NSMCE1, AKAP8L, PSMD6, AP2A1, CWC25, GSK3B, PIN1, ARHGAP9, CT45A10, KIF1C, FBXL6, ZBTB48, EMD, KRABD3, ERH, TAF1B, MED17, ANXA2, DDX19A, ARSA, DHX15, ORC5, IQGAP1, CDCA8, PRG4, RSRC1, SERPINB2, CDCA2, WDR43, EHD2, AP2M1, RPL9, SMNDC1, PSMA5, RPL30, PKM, TMPO, DDX47, NUMA1, GCN1, CEP192, SYMPK, JUNB, TUBB4B, RPS8, SRM, WTAP, HNRNPH3, MDH2, DUSP11, ME1, HBA1, CEBPZ, BAG2, CBX4, IMMT, ZFP91, MUS81, TRA2A, MCM3AP, YTHDF2, CSNK2B, NELFB, MRPS27, NSA2, ZNF101, NUP133, CPSF1, GRSF1, HEXIM1, CAPZB, PABPC4L, BRD1, PDZD11, SNIP1, DMBT1, MDN1, LCE1B, LUC7L3, PSMA2, CHERP, PEX19, CD44, AIMP1, ZNF318, CHD9, CIRBP, RPLP1, THOC6, GATAD2A, CTSH, PPAN, VANGL1, POLR1G, BANF1, MAST2, ZNF593, C1QBP, ZNF653, ILF2, SYCE1, C11orf98, MAP2K7, IK, YKT6, CFAP20, CARD18, GPATCH1, TFCP2, MICOS13, ARHGAP1, FTL, RPL38, PRDX1, WDR12, NAALAD2, CYFIP1, POLR1E, DDX52, CCAR1, SEMG1, DNAJB8, MFAP1, EIF3B, SQOR, DYNC1LI1, DSN1, TUFM, QKI, TYMP, LGALS1, ZNF655, WDR3, IL1RN, PRKG1, TRMT1L, ACTN2, EIF3H, GSN, SRGAP3, DIAPH1, TMEM109, PSMA4, MYEF2, RBM17, ANXA7, ING5, HSPH1, SNRPB, MRPL9, TAGLN2, ORC4, SF1, RPRD1B, C1orf35, GM2A, ZC3H18, TUBB3, TBR1, DLG5, MAGEA1, ZCCHC17, RSRP1, NAA15, GZF1, USP39, ERLIN1, EXOSC6, PSAP, EZR, RRP1B, RBM4B, INO80B, PLOD3, DGCR8, RPL34, ZNF512, HNRNPUL1, FAM120A, GIPC1, ZC3H13, SRRM2, CTSA, SRSF7, GNB2, PELO, MTREX, ACLY, PPIE, NASP, ABR, PRPF3, MCM3, RPN2, SLC4A1AP, RRP8, EIF4A2, ZCCHC7, SUGP1, MTPAP, KIF2C, ARCN1, SPTAN1, HNRNPA1L2, SNRNP200, PHF6, CYCS, RPL29, KIF11, EIF6, RRP15, FXR2, CALM2, CRIP2, VDAC2, MED31, HAUS2, DDX39A, EIF4A3, LRPPRC, VAT1, HELZ, SCAF1, CORO1A, SPCS3, WDR75, PTBP1, DNAJB1, TFIP11, PNP, CBLL1, NCOA5, OTUB1, HNRNPC, ARHGEF19, SSR4, CALML3, METAP1, RPL17, MYBPC2, UTP25, H3-7, RBM45, ARAP2, ANGEL2, SF3B1, SMAD9, SURF6, MPHOSPH8, ACIN1, DNTTIP1, FAR1, PAK1IP1, BOP1, MYL6B, RCC2, UBL5, DTD1, FLII, LAS1L, PGD, PCNP, TAF10, KDM2B, YTHDC2, WDR18, MAGOH, CXorf49, TMEM40, THOC1, DPY30, TUBB6, HSPBP1, SMURF1, PPP1R12B, ITCH, NUP214, GPATCH2, STUB1, ACTN3, OASL, ILF3, DDX18, DDX51, RPL36, PRDX2, LANCL2, HDAC2, POP4, FXR1, GTF3C6, BRCA2, BRPF1, EHMT1, ACTL6A, MED22, ACADVL, PCYT1B, ZRANB2, NUSAP1, WDR5B, DNAJC2, RPL4, NSD1, POP1, DHX30, SMARCC2, NFIX, ACTR1A, DNAAF5, RBM14, MPG, DHX35, FRMD4A, TADA3, AKR1A1, DDX31, UNK, PRMT5, DSC2, TMED10, BYSL, PRPF38A, ZMYND11, NOL6, ARFIP1, SNRNP40, AMOTL2, GALNT9, VSTM1, ZRSR2, ZNF292, ZFAND1, IRAK1, NOP56, URB1, MED4, ATP6V1E1, TBPL2, MRPL22, EHD1, MTCL2, RPS9, TCERG1, TECR, CBX2, PABPN1, POLR2I, ACACA, CDC20, CTNNA1, KDM1A, CAD, MCM4, UBP1, POLR2E, PRKDC, ECM1, USP5, NCCRP1, MAK16, BRD9, EIF4G2, H2AC18, NTPCR, RPF2, NSUN5, TARS1, ZC3HAV1, EVPL, PDS5A, SORBS2, CDK3, OLA1, H2BC3, GOT1, GFPT2, PPP4C, PURA, POLR2H, RUNX1, LCOR, PYGM, ZNF92, ARHGAP33, RANBP2, UTP18, ZNF711, USP36, UTP6, DDX50, POLR1A, UTP14A, NUP107, UTP20, GATA3, NSUN2, RPLP0, CTR9, MPDZ, GTF2F2, NUDT16L1, NACC1, MECP2, MEPCE, TESK2, RPS19BP1, COPE, RAB18, CEP135, CTNND2, CLINT1, TMEM43, XRN2, MTHFD2, CHTF18, H2AC12, PRMT1, RANBP1, CCT6B, MRPL15, DDX27, C9orf78, FYTTD1, ZNF410, CWF19L2, RRP7A, COPG1, FBP1, BRD7, CCDC9B, TTN, MAGEA4, DSG2, NEDD4, CCDC85B, RPL26L1, PUF60, TFB2M, DHX38, PRKCE, MYO1E, NIBAN2, LAMB3, HNRNPLL, PSMC1, H1-3, RPS2, MRPS34, TP53BP2, PWP2, SAMM50, SLU7, RPS28, CLIC1, CARNMT1, ZZEF1, ACTR8, H1-1, BRD8, ZFC3H1, RPL7L1, EIF3A, PRMT8, NOL9, CMSS1, MYOM1, NUP160, TWF1, JUND, IMPDH2, LBR, AKAP8, RNF20, PSMD13, EIF2B1, SPEN, SUPT6H, NGDN, STAU1, RAB34, IFT122, ZC3H8, PSMA8, RBM6, H4C1, RNF40, ZNF687, RPL22, ELAVL1, MED15, ANKRD22, NELFCD, FARSA, MRPS22, ALDH1A2, DUSP22, ARHGAP11A, AJUBA, TSPYL2, RBM15, HSP90AB1, UTP14C, YY1, NR2F2, GDA, CCT3, BUD31, NMNAT1, KLK6, EIF3L, ORM2, DDX42, SON, PFDN2, RBMS3, POLDIP3, DHX16, CBX3, UBA52, HES2, JPH1, RIMOC1, ZNF207, MALT1, KNOP1, HTATSF1, DPM1, DDX10, GCNT3, RSL1D1, KIFC1, SLC25A19, MDC1, TNNC2, CCT6A, TARDBP, HSPA8, NUP42, MRPS31, EIF3D, SNRPB2, TENT4B, PRDX6, TBP, EIF4B, UBE2S, GEMIN5, PCNT, SNAPC1, SEC11A, WAPL, AQR, SF3B5, MCRS1, METTL13, C8orf33, BASP1, TAF13, CSRNP3, SMARCC1, C12orf43, ZC3H4, DIS3, WBP11, SGO2, PRC1, MAPRE2, MED20, CDKN2A, RNH1, SART3, PGLS, FASTKD2, WDR46, HNRNPAB, TRMT10C, PPP1CB, LCN2, EWSR1, DSG3, AGK, WWC2, SDAD1, CAVIN1, MRPS16, MAIP1, SP110, CTNND1, NUP153, SLC17A6, HNRNPA3, ALOX15, CETN2, ARF3, CEP290, JAK2, CSTF1, PRRC2B, TNIP1, MEN1, SNU13, TUBB4A, KRI1, BRIX1, HAUS8, KIF14, FTSJ3, YWHAZ, SMC2, XPC, DES, NPLOC4, TPM2, PHF10, VCP, MPHOSPH6, WDR77, RERE, SMC3, SMAD4, ITPRID2, NLE1, PRPF40B, SAP18, INO80D, TOP1MT, CEP131, FRMD6, FRYL, RBM19, OGFR, RNASEL, CALR, CCAR2, DKC1, MIDEAS, SERPINB1, DDX55, TRIM56, DNAJC9, PCM1, ACTC1, RBMX, APOBEC3A, RPL32, MRPL11, AHDC1, KIF12, MRPS23, DAZAP1, TCOF1, SLC25A1, RPS29, GPX1, TOR1AIP1, PIP4K2B, DDX3X, CD2BP2, SRSF1, AURKA, TJP2, MRPS18B, NUFIP1, CEP43, VCL, EHMT2, ZKSCAN1, CSNK2A2, PEBP1, RBM10, CPSF7, IFT56, ATAD5, CCT2, LGALS3BP, FUBP3, TMOD3, NCBP1, RPL6, RHOG, NAP1L1, MINK1, DDB1, CENPU, XRCC5, DNAJC7, GTF2H2C, KRR1, COX7A2, POLR1B, CNDP2, CLK4, STRBP, NONO, SPTBN1, SNRPA1, LSM3, MAP7D3, PPIL2, CDK11A, BMI1, RPRD2, SAP30BP, PPL, ZNF106, DNAJA2, PSPC1, TMEM33, ZMAT5, CASC3, CDK7, PSMB4, TUBA4A, CALCOCO2, SLC25A11, RNF2, GPRC5A, UBAP2, NOS1AP, GATA4, PPFIBP2, C1orf174, KHDRBS1, RPL23A, CRNKL1, FMNL2, MYH16, CEP78, ACTN4, CHTOP, CSE1L, RBM4, RPL27A, KLF5, CPSF4, GTF3C2, SRRT, POP7, MTCH2, PTPN14, PHF3, ARPC5L, YWHAE, RSBN1, SRFBP1, SLX9, IFI16, TWNK, CXXC1, MAPK3, MRPL23, STK3, ZNF142, SLC25A10, INO80, THAP12, ANXA8, THOC3, HNRNPA0, EIF2S3, UTP11, SLC25A6, RSL24D1, RPL18A, RRP12, ATAD2B, CHCHD3, NCAPH2, UBTF, CBX6, CBFB, PGAM5, MED18, PLOD1, PNN, RPS4Y1, PATJ, CWC22, HDLBP, MRPS15, MBD4, ICE2, RCL1, SRSF4, CAT, NFRKB, CDC73, MCM7, HSPE1, NEDD4L, QSER1, MBD1, MAP7D1, TERF2, TUBGCP2, RFC4, S100A16, TCF12, CCT5, MTA2, DDX41, ARHGDIA, SACK1G, COPZ1, PABPC1, KNL1, SART1, LMNA, MYO5B, GIN1, PFN1, SYNM, DDX60L, PDCD6IP, DNM2, CBX1, TOP2A, DCP1A, SCAF4, SEMG2, BCLAF3, ARPC4, U2AF2, SEC24C, INO80C, ZC3H14, NTHL1, LENG8, TOMM22, RTRAF, PCBP2, BCLAF1, MAP2K3, RRP9, CDCA7L, TRIM21, KIF4A, AARS1, PSMD1, UBAP2L, EPPK1, NUP88, THOC2, RFXANK, YWHAQ, HSPA1B, ESF1, PCID2, UBA1, TRIM28, CCT8, SPATS2, HSPA5, XPNPEP3, IDH2, SSB, ETF1, SPANXC, SENP5, AHNAK, FLYWCH1, PKP2, EIF3K, TAF5L, TTLL7, TRMT112, MACF1, VDAC3, ESYT1, PBRM1, INO80E, ORC1, TEX10, SRP14, DBN1, NCBP2, PRP4K, CHLSN, TKT, SUN2, MED24, ZKSCAN8, CEBPB, TRA2B, SFPQ, DDX21, SMC6, SMTN, TIMM23, WDR55, NCAPG, EPB41L2, HNRNPCL4, TGM2, EHD4, EIF5A2, RALY, RFC1, RPRD1A, APOBEC3F, DDX56, LARP4, CMPK1, TF, RPL13A, DIMT1, KAT7, CDK13, PAIP2, LYAR, SERPINA3, IDH3B, CDK1, HSPD1, NHP2, ARMC6, RPP40, PPP1R9B, ELL, TOP1, CNTROB, RING1, PRKRA, EIF5, NUP62, USP11, ELOC, FABP5, TRIM41, TAF4, ZNF449, CORO1C, GSTO1, PHIP, PLBD1, PHF2, PALS1, SCD, MAP1A, MIS18BP1, PLK1, RPS26, HNRNPU, RBFOX1, CHP1, MRPS26, MAD1L1, PGK1, COXFA4, GTF3C1, RPL23, GPKOW, NCBP3, UBXN1, ATP5F1D, NXN, MSH3, NOTCH1, TBC1D15, PQBP1, AURKAIP1, ISG20L2, S100A11, MLLT10, PMPCB, UXT, PES1, RPL24, PAXBP1, SRSF2, MSL2, CSTB, PPP2R1B, COASY, ZNF557, PI4KA, YY2, CSTF3, PADI2, NUP37, H1-0, ACTG1, ACOX1, INTS8, TAF7, ATP2A3, EIF5A, RPS4Y2, SLC25A12, CCNL1, RPS11, HADHA, ARF4, NOP9, FEN1, ABCF3, ATP2A1, PARP2, GDI1, VIM, PFN2, HBB, BMS1, PDIA3, ZNF274, MEMO1, HSPB1, GMPS, PPIA, RPL13, PML, MAB21L4, CCDC86
Column: NIHMS2199921-supplement-Data_S4.xlsx-MS-raw-Gene_Symbol

Paper: PMC13476778
